Gene lists read by software from the paper's tables and supplementary files (Rummagene). Names were converted to human gene symbols, whatever the organism studied; row order is not kept.

Genes (39): LRP8, PZP, SMYD1, MLPH, IQGAP3, MDGA1, A2ML1, NELL1, TULP4, NFIB, ASF1B, AIRIM, CLSPN, MARCHF9, NEGR1, MRC1, NPY2R, MYO9A, MCTP1, COL6A6, RNF220, ABR, PARD3, MYT1, MTG1, OSBPL10, LINGO1, TESK1, NCOA3, PTGFRN, MAPK14, CLK3, NCAM2, GOT2, LSS, ECHS1, MPV17, ATF3, NRCAM
Column: KEPI_18_2222246.pdf-8-Unnamed_0

Genes (39): B4GALT1, PDK4, CHD1L, ARRDC1, ADGRG6, SKI, PDE5A, SH3D19, CARMIL1, ABCC4, PPT2, RFTN1, ARID2, ADARB2, CCDC88C, RASSF5, PTPRM, ACTB, PLEKHM2, ASAP1, PRKCA, ABCC9, CSMD3, PLEKHA5, ADGRL3, RBFOX3, AKR1D1, ADCK1, CREB3L2, ABHD4, RBMS3, CDH24, RNF31, RIMS2, PLXNA2, SATB1, PTPRU, CHST11, CPNE5
Column: KEPI_18_2222246.pdf-8-Unnamed_2

Genes (39): DPP10, DOK7, SLC41A1, SLC9A7, HIPK2, KIAA1217, ERAP1, IPMK, TENM4, GNG4, EPPK1, CTC1, VPS13B, VWA1, HOXB3, SYNGAP1, GLI3, THSD7B, TBC1D10B, CTDSPL, H1-6, SMARCD3, HSPA14, SLC4A1, TAX1BP1, DISC1, KCNIP3, GRIN2B, ZDHHC14, SPTBN4, SVEP1, GRID1, SLC2A13, ZNF609, TMEFF2, DYNC1H1, HOOK3, CYFIP1, WDR55
Column: KEPI_18_2222246.pdf-8-Unnamed_5

Paper: PMC10281469
